Paper: PMC8351439
Source: Rummagene, which extracts columns of genes from supplementary tables. Genes are given as human symbols even where the study used another organism, and not in the table's order.

Column: 12933_2021_1357_MOESM1_ESM.docx-0-Entry_name
Caption: Olink Proseek® Multiplex 96 × 96 kits, which measures 92 manually-selected proteins simultaneously in **1**  Additional file 1: Table S1. Protein names and respective Olink® panel sorted in alphabetical order. Table S2. Pathway enrichment analysis using GO terms. Table S3. Proteins which are significantly altered in diabetic patients after 9 months of spironolactone treatment. Table S4. Interaction analysis between diabetic status of the patients and spironolactone treatment for the primary and secondary outcomes of the HOMAGE trial
Genes (214): TREML2 CD6 MMP7 TNFRSF11A CXCL1 CPB1 COL1A1 CTSL TF HAVCR1 GDF2 S100A12 IL16 CXCL5 SELE SLAMF1 IGFBP7 PRTN3 AZU1 SRC HAO1 IL2RA ICAM2 ALCAM IL7 CD40 LGALS3 TNFSF14 LGALS4 IL6R MMP10 MERTK PTX3 IL20RA SELP FGF5 CXCL16 REN XCL1 SERPINA12 DNER CD274 CASP8 SPON1 EGFR IL17D MMP12 SPON2 PI3 MB FGF19 IGFBP2 VWF CXCL11 AMBP THPO ACE2 SLAMF7 TFF3 VSIG2 NPPB PGLYRP1 MPO CD244 NOTCH3 TNFSF12 IL13 CCL19 FGF21 CCL3 F11R LIFR CXCL8 CXCL10 CCL22 TNFRSF13B TEK RARRES2 RETN IL17A FABP4 CD40LG IL18 CD4 GLO1 ADA CCL24 TFPI PAPPA BMP6 MMP1 IGFBP1 CD84 TNFSF11 TGM2 FAS IL6 IL12B ADAMTS13 SPP1 CSF1 THBS2 CTSZ ITGB2 EPCAM ITGB1BP2 GDF15 HBEGF CASP3 PLAT CST5 SELPLG CNTN1 AXL ADM CDCP1 PECAM1 MARCO ANPEP DKK1 CXCL6 MEPE IDUA PIGR IL15RA PCSK9 CEACAM8 MMP9 TNFRSF14 PRELP CCL23 AXIN1 SCGB3A2 CHIT1 IL27 LTBR TNFRSF1A PDCD1LG2 KLK6 PARP1 CCL25 LEP PGF IL18R1 TNFSF10 IL36R HSPG2 CCL15 MMP3 SORT1 EPHB4 TNFRSF9 AGRP DCN TNFRSF10A MMP2 CTSD VEGFD FABP2 IL4R PRSS27 SULT1A1 IL10RB CCL11 PRSS8 TNFRSF10B CCL4 CHI3L1 CD93 BDNF LTA CCL7 PLAUR CCL28 FLT3LG DECR1 CD163 PON3 HGF CCL17 IL18BP GRN IL10RA SIRT2 OSM TRAP STK4 FGF23 CCL20 DLK1 CCL16 CX3CL1 SIRPA OLR1 CPA1 IL17C CA5A IL10 TNFRSF1B VEGFA IL17RA IKBKG CD5 LPL TNFSF13B CXCL9 TIMP4 KITLG SOD2 CTRC CDH5 TNF TNFRSF10C CSTB
